Source: Rummagene, which extracts columns of genes from supplementary tables. Genes are given as human symbols even where the study used another organism, and not in the table's order.

Genes (33): GSDMD, GSDMA, CASP8, IL18, NLRP6, NLRC4, NLRP7, PLCG1, PJVK, CASP4, NLRP2, NOD2, SCAF11, IL1B, PRKACA, TNF, NLRP1, GSDMB, GSDME, GSDMC, IL6, GPX4, AIM2, CASP9, CASP1, NOD1, CASP6, PYCARD, ELANE, NLRP3, CASP5, CASP3, TIRAP
Column: DM2021-5074305.nxml--Genes
Caption: between cross-talk genes and pyroptosis-related genes was analyzed. A total of 33 pyroptosis-related genes (**Table 2**)  Pyroptosis-related genes from literatureAIM2CASP1CASP3CASP4CASP5CASP6CASP8CASP9ELANEGPX4GSDMAGSDMBGSDMCGSDMDGSDMEIL18IL1BIL6NLRC4NLRP1NLRP2NLRP3NLRP6NLRP7NOD1NOD2PJVKPLCG1PRKACAPYCARDSCAF11TIRAPTNF

Paper: PMC8731299
